Paper: PMC6549102
Gene lists read by software from the paper's tables and supplementary files (Rummagene). Names were converted to human gene symbols, whatever the organism studied; row order is not kept.

Column: or-42-01-0103.nxml--Gene_symbol
Caption: cells, including BCL9, PORCN, RHOU, FZD2 and RPLP0, with putative transcription factors involved listed (**Table III**)  Genes differentially expressed ALDHlow-PRP-1 vs. bulk JJ012 human chondrosarcoma cellsBCL9PORCNMMP7RHOUFZD2RPLP0
Genes (6): BCL9, FZD2, MMP7, PORCN, RHOU, RPLP0

Column: or-42-01-0103.nxml--Target_gene
Genes (5): FOSL1, FZD6, FZD7, TCF7L1, WNT7B
